Gene lists read by software from the paper's tables and supplementary files (Rummagene). Names were converted to human gene symbols, whatever the organism studied; row order is not kept.

Genes (23): CCNE1, CHEK2, TP53, BRCA2, CDK12, RB1, EGFR, SPOP, CTNNB1, KMT2D, TMPRSS2, ARID1A, MYC, FGFR1, ATM, APC, NF1, KRAS, FOXA1, PIK3CA, BRCA1, AR, PTEN
Column: oyaf358.nxml-Table_2-Gene

Paper: PMC12622373
